Paper: PMC9640992
Source: Rummagene, which extracts columns of genes from supplementary tables. Genes are given as human symbols even where the study used another organism, and not in the table's order.

Column: main.nxml--Gene
Caption: and VEGF. The primer sequences for the osteogenic and angiogenic genes were listed in **Table 3**  Primer sequences for osteogenic and angiogenic genesGAPDHReverseBMP2OPNOCNCol-IbFGFCD31eNOSKDRTGF-βVEGF
Genes (8): NOS3, PECAM1, GAPDH, KDR, BMP2, BGLAP, VEGFA, SPP1
